Source: Rummagene, which extracts columns of genes from supplementary tables. Genes are given as human symbols even where the study used another organism, and not in the table's order.

Genes (7): ZBBX HSPA6 KIF1A PIP5K1B LCN1 CDHR1 CSTA
Column: biomedicines-12-01165.nxml-Table_1-Up_Regulation

Paper: PMC11200618
